Paper: PMC7535927
Gene lists read by software from the paper's tables and supplementary files (Rummagene). Names were converted to human gene symbols, whatever the organism studied; row order is not kept.

Column: elife-56749-fig3-data2.docx-0-Target
Caption: Data related to Figure 3d
Genes (8): IDO1, SLC5A2, SLC1A5, IDH2, HK2, PKM, SLC2A1, PHGDH
